Paper: PMC6017351
Gene lists read by software from the paper's tables and supplementary files (Rummagene). Names were converted to human gene symbols, whatever the organism studied; row order is not kept.

Column: molecules-23-00688.nxml--Enzyme_Source
Caption: 4. The kinetic parameters in UGT1A9, UGT2B4, UGT2B7 and UGT1A3, UGT1A8 were listed in **Table 3**  Kinetic parameters of Ib glucuronidation in UGT1A9, 2B4, 2B7 and UGT1A3, 1A8 in the absence and presence of BSA. (n = 3, mean ± S.D.)UGT1A9Vmax (pmol/min/mg)Ki (μM)CLint (μL/min/mg)UGT2B4UGT2B7UGT1A3UGT1A8
Genes (6): UGT2B4, UGT1A9, UGT1A3, UGT1A8, UGT2B7, PSME3
